Paper: PMC13530348
Gene lists read by software from the paper's tables and supplementary files (Rummagene). Names were converted to human gene symbols, whatever the organism studied; row order is not kept.

Column: ADVS-9999-e77529-s001.docx-1-Antibody; ADVS-13-e77529-s001.docx-1-Antibody
Genes (13): DDIT3 EIF2AK3 ERN1 GAPDH HSPA5 MAP1LC3B PINK1 SMAD2 SMAD3 SMAD4 TGFBR1 TNFRSF19 TOMM20
